Paper: PMC7048313 (part 3 of 4)
Gene lists read by software from the paper's tables and supplementary files (Rummagene). Names were converted to human gene symbols, whatever the organism studied; row order is not kept.

Column: pcbi.1007652.s003.xlsx-Communities2017_HUGO-Unnamed_25
Caption: Table containing computed PageRanks of Wikipedia protein pages within the reduced network, definitions of hidden protein connection communities.(XLSX)  Click here for additional data file
Genes (17): SERPINB5, PPP1CA, KCNMB2, STMN1, SYT9, CD53, PVR, CBLC, LALBA, PPARA, FOSL1, GSTP1, CDC23, MAP2K6, NLRC4, DOCK11, F2R

Column: pcbi.1007652.s003.xlsx-Communities2017_HUGO-Unnamed_26
Caption: Table containing computed PageRanks of Wikipedia protein pages within the reduced network, definitions of hidden protein connection communities.(XLSX)  Click here for additional data file
Genes (15): XBP1, DOCK8, LAMTOR3, CD151, KCNB1, CASP2, COP1, PCNT, CDKN1A, SERPINE1, BBC3, VEZT, ADIPOQ, PTPN7, ABL2

Column: pcbi.1007652.s003.xlsx-Communities2017_HUGO-Unnamed_27
Caption: Table containing computed PageRanks of Wikipedia protein pages within the reduced network, definitions of hidden protein connection communities.(XLSX)  Click here for additional data file
Genes (15): HK2, KCNAB2, CDC25B, PTK2B, PLAAT3, PLS1, NELFA, NAIP, MAP2K5, CD37, PTPRF, CPB2, RNF41, CDK6, CEP63

Column: pcbi.1007652.s003.xlsx-Communities2017_HUGO-Unnamed_28
Caption: Table containing computed PageRanks of Wikipedia protein pages within the reduced network, definitions of hidden protein connection communities.(XLSX)  Click here for additional data file
Genes (14): RHOA, PPBP, PMAIP1, CHUK, NCK2, MAP2K4, RETN, FOXP3, LRRK2, CCND3, ELAVL4, KCNA2, NELFB, DTX1

Column: pcbi.1007652.s003.xlsx-Communities2017_HUGO-Unnamed_29
Caption: Table containing computed PageRanks of Wikipedia protein pages within the reduced network, definitions of hidden protein connection communities.(XLSX)  Click here for additional data file
Genes (14): RNF7, PLAU, MAP2K7, CD8A, UCP3, APAF1, NODAL, IKBKE, SUPT5H, KCNIP4, NMI, ARHGEF7, E2F2, MAP3K20

Column: pcbi.1007652.s003.xlsx-Communities2017_HUGO-Unnamed_30
Caption: Table containing computed PageRanks of Wikipedia protein pages within the reduced network, definitions of hidden protein connection communities.(XLSX)  Click here for additional data file
Genes (13): CD28, MAP2K3, PTPRK, TBK1, EPGN, CDKN1B, UCP1, PJA2, GRB10, SERPINC1, GZMB, KCNA3, TERF2IP

Column: pcbi.1007652.s003.xlsx-Communities2017_HUGO-Unnamed_31
Caption: Table containing computed PageRanks of Wikipedia protein pages within the reduced network, definitions of hidden protein connection communities.(XLSX)  Click here for additional data file
Genes (12): RCHY1, CDC25A, UCP2, SHOC2, CARD10, FGL2, SCRIB, GADD45A, KCNA5, RND3, EEF1B2, CTLA4

Column: pcbi.1007652.s003.xlsx-Communities2017_HUGO-Unnamed_32
Caption: Table containing computed PageRanks of Wikipedia protein pages within the reduced network, definitions of hidden protein connection communities.(XLSX)  Click here for additional data file
Genes (11): NOL3, CRHBP, KCNE4, LTK, CD27, CBLB, DFFA, CCNB1, SYNRG, LEPR, GADD45G

Column: pcbi.1007652.s003.xlsx-Communities2017_HUGO-Unnamed_33
Caption: Table containing computed PageRanks of Wikipedia protein pages within the reduced network, definitions of hidden protein connection communities.(XLSX)  Click here for additional data file
Genes (10): RARRES2, BIRC5, CARD9, ABI1, FGB, NFATC1, PLSCR1, CBLL1, TNFRSF4, KCNIP3

Column: pcbi.1007652.s003.xlsx-Communities2017_HUGO-Unnamed_34
Caption: Table containing computed PageRanks of Wikipedia protein pages within the reduced network, definitions of hidden protein connection communities.(XLSX)  Click here for additional data file
Genes (8): ANXA5, CD40, AKAP5, FGF21, UQCR10, ANLN, MARCHF7, SKP2

Column: pcbi.1007652.s003.xlsx-Communities2017_HUGO-Unnamed_35
Caption: Table containing computed PageRanks of Wikipedia protein pages within the reduced network, definitions of hidden protein connection communities.(XLSX)  Click here for additional data file
Genes (8): APOH, NFAT5, CCR6, FMNL2, UQCRFS1, PRDM16, FBXW11, RNF11

Column: pcbi.1007652.s003.xlsx-Communities2017_HUGO-Unnamed_36
Caption: Table containing computed PageRanks of Wikipedia protein pages within the reduced network, definitions of hidden protein connection communities.(XLSX)  Click here for additional data file
Genes (7): MT-CYB, CORT, SRGAP2, ARHGAP31, RNF25, BOLL, CD19

Column: pcbi.1007652.s003.xlsx-Communities2017_HUGO-Unnamed_37
Caption: Table containing computed PageRanks of Wikipedia protein pages within the reduced network, definitions of hidden protein connection communities.(XLSX)  Click here for additional data file
Genes (6): MID2, ANXA2, AZGP1, PPM1B, BCAM, UQCRB

Column: pcbi.1007652.s003.xlsx-Communities2017_HUGO-Unnamed_38
Caption: Table containing computed PageRanks of Wikipedia protein pages within the reduced network, definitions of hidden protein connection communities.(XLSX)  Click here for additional data file
Genes (6): LIPE, ERBB3, PIM1, RNF111, UQCRH, KIT

Column: pcbi.1007652.s003.xlsx-Communities2017_HUGO-Unnamed_39
Caption: Table containing computed PageRanks of Wikipedia protein pages within the reduced network, definitions of hidden protein connection communities.(XLSX)  Click here for additional data file
Genes (6): CD34, CDC25C, NRG1, UQCRC2, RNF128, SCT

Column: pcbi.1007652.s003.xlsx-Communities2017_HUGO-Unnamed_40
Caption: Table containing computed PageRanks of Wikipedia protein pages within the reduced network, definitions of hidden protein connection communities.(XLSX)  Click here for additional data file
Genes (6): E2F4, KIR2DL4, GPR119, UBC, TRAIP, UQCRC1

Column: pcbi.1007652.s003.xlsx-Communities2017_HUGO-Unnamed_41
Caption: Table containing computed PageRanks of Wikipedia protein pages within the reduced network, definitions of hidden protein connection communities.(XLSX)  Click here for additional data file
Genes (6): LNX1, DPP4, CD22, KAT5, COX17, SND1

Column: pcbi.1007652.s003.xlsx-Communities2017_HUGO-Unnamed_42
Caption: Table containing computed PageRanks of Wikipedia protein pages within the reduced network, definitions of hidden protein connection communities.(XLSX)  Click here for additional data file
Genes (5): PDX1, CEP250, RLIM, PDCD1LG2, MT-CO3

Column: pcbi.1007652.s003.xlsx-Communities2017_HUGO-Unnamed_43
Caption: Table containing computed PageRanks of Wikipedia protein pages within the reduced network, definitions of hidden protein connection communities.(XLSX)  Click here for additional data file
Genes (5): PLN, ITGB3, GAK, RING1, MT-CO2

Column: pcbi.1007652.s003.xlsx-Communities2017_HUGO-Unnamed_44
Caption: Table containing computed PageRanks of Wikipedia protein pages within the reduced network, definitions of hidden protein connection communities.(XLSX)  Click here for additional data file
Genes (5): TYMS, TLR6, COX4I2, RAPGEF2, BMI1

Column: pcbi.1007652.s003.xlsx-Communities2017_HUGO-Unnamed_45
Caption: Table containing computed PageRanks of Wikipedia protein pages within the reduced network, definitions of hidden protein connection communities.(XLSX)  Click here for additional data file
Genes (5): TK1, BCL2L13, AMFR, CSF3R, POU1F1

Column: pcbi.1007652.s003.xlsx-Communities2017_HUGO-Unnamed_47
Caption: Table containing computed PageRanks of Wikipedia protein pages within the reduced network, definitions of hidden protein connection communities.(XLSX)  Click here for additional data file
Genes (5): GYG1, RNF2, DIABLO, CD38, BTG2

Column: pcbi.1007652.s003.xlsx-Communities2017_HUGO_extended-TRPC1
Caption: Table containing computed PageRanks of Wikipedia protein pages within the reduced network, definitions of hidden protein connection communities.(XLSX)  Click here for additional data file
Genes (284): PRKAR2A, POMC, THY1, U2AF2, DNTT, GTF2B, CSNK2A1, CDKN2B, DES, HAMP, SIRT1, MEN1, TRAF2, CAT, NCOR1, SMO, ATP7A, CRTAP, CDC25B, FMR1, AXIN1, RAF1, SUOX, SPHK1, DRD4, PTPRA, NPY, SMARCA4, OSM, RHO, SMC1A, CR1, ABCD1, TLR2, VEGFC, EPB41, NCOA1, FGF1, MYCN, FTO, MYC, TBXT, GPR18, FANCC, NEDD8, TRA2B, ENG, MECP2, LPL, GATA1, IL6, SOX2, DMD, DAXX, PSMC3, DLC1, SLC26A5, ADH1B, PRL, SCN4A, CUL4A, SOCS3, IL2RG, DLD, ERCC1, SCN5A, UBE2L3, KRAS, WASF1, HPRT1, CENPF, ATR, PCM1, ABL1, SLC1A2, FBL, DNM1L, PRNP, VCL, CSF1, CALM1, PGR, EXOC4, NXF1, HBB, FOXP2, SLC4A1, KRT1, SELPLG, SAE1, CRY1, NFKB1, GRK2, LEP, MSTN, ALB, OCLN, CD59, SNAP23, NOG, EPO, GNB5, HDAC1, FN1, APP, TSG101, RACGAP1, HIF1A, B2M, SST, POU5F1, TGFA, STX1A, ESR1, IRF6, CASR, EDN1, TXN, CRH, MEP1A, C5, SNX1, CASP1, RAD1, CCN2, CD44, SEMA3A, PXN, SLC2A1, MCM6, MAP4K1, TF, FOS, PEX5, CASK, DICER1, KIF5B, ALOX5AP, LACRT, KRT20, KCNJ1, TP73, FLG, EGF, ADAM17, NPPA, IL10, FLOT1, ATRX, F11, DOK1, AVP, EIF4G2, RAD17, PRPH, PICK1, STX11, COIL, BRCA1, UTRN, STXBP1, AMPH, PAX3, PLEC, TUFT1, MYBPC3, DTNBP1, EGR1, PCSK1, SP1, MPZ, ZFYVE9, EIF4G1, DNMT1, CA2, UPF1, JAK2, SHH, TRAF6, DYSF, CTSD, KCNQ1, BTK, ADAMTS2, DLG1, GDF9, CTSC, RHCE, SPP1, PLS1, IL5, PRMT1, HP, FGF2, TAL1, KHDRBS1, AFP, PRF1, KLK2, UCHL1, HMGB1, ACP3, AHR, CRP, PPP1R1B, VASP, NOS3, GNRH1, LMAN1, GLI2, PAH, PRKN, TBP, GSN, BRD2, PCNA, ERCC3, USO1, FES, SUMO1, TRPC6, IL9, CACNA1C, MBP, TRIM5, MYOD1, WRN, KLF6, EIF2AK2, NTS, NFE2L2, NANOG, CYCS, CCK, TWIST1, GCGR, CALR, MUTYH, MKI67, FABP1, CASP3, ELN, AGT, MEF2C, MMUT, MDM2, PTH, PLAUR, SLC11A2, UBE3A, EXOSC8, GJA1, KPNA2, STMN1, SMAD1, ESPL1, F2, L1CAM, GNAI2, CYBB, CYP21A2, POLR2A, VIP, TRPV6, CTSA, ARF6, ALOX5, RUNX2, HRAS, TG, RBBP4, NSF, IRAK4, LTF, CUL1, PIK3R2, BDNF, SNCA, CHRM5, CYP3A4, RAD51, PRG2, CDK2, CKMT1B

Column: pcbi.1007652.s003.xlsx-Communities2017_HUGO_extended-TNNI3
Caption: Table containing computed PageRanks of Wikipedia protein pages within the reduced network, definitions of hidden protein connection communities.(XLSX)  Click here for additional data file
Genes (288): CXCL9, MSRA, RCL1, EPOR, AGRN, SP3, BLM, LDLR, SOS1, AP3B1, SLC5A1, GNAS, ELK1, IBSP, KLC2, HNRNPA2B1, QDPR, GPR55, HSPA1A, DDB2, MATK, SLC19A2, PRTN3, GRB2, NCF1, BRD4, ATN1, COPG1, EIF3E, CENPB, NCOR2, STAT1, CAV3, NAE1, STAT2, SEC23A, CALCR, PNP, HADHB, RELA, EPB42, TRADD, COPS6, RRAS, SF1, FGF4, RAD23B, GNAI1, AKT2, KIF23, TAF4, AREG, EXOSC7, CDC37, VDR, PYY, COL1A1, CDKN1A, VEGFD, IGF2R, GPHN, GFAP, ACVR2A, MAPK9, DVL1, ADORA1, TGFBR1, TRPS1, CANX, VCAN, RGS7, CAMK2A, AURKA, AMACR, LIF, AICDA, CTCF, CLOCK, PIK3CG, ADAM12, THBS1, AMT, TTN, EGFR, SMARCA5, FIS1, JDP2, GJB2, DEK, TRPC3, SMARCA2, MICAL1, SRSF3, PTPRE, IGFBP3, RAD18, XPO1, MYD88, FOXC2, NLRP3, HLA-B, GIT1, NCOA2, CDKN2C, BCR, RGS4, HDAC2, DLG3, MAF, MAPT, ENAH, HDAC8, BMPR1A, PPP1R12A, LIG4, IFNGR2, MTA1, TCF3, KISS1R, BMP4, ABI2, S100A7, BRCA2, BSG, APCS, CDKL5, MED12, CHAF1A, HTR2A, GABRB3, KLF4, CETP, SRSF2, EIF4G3, NEU3, CSNK2A2, FBLN1, KRT7, GDNF, AMELY, THPO, NF2, PLCG1, ATG5, MSH5, SERPING1, IL2, STARD5, SCP2, CNTN1, IRF3, KCNH2, E2F1, LTC4S, TRPV1, POLR2C, HBA1, GLI3, YWHAB, ARF1, ERCC2, RUVBL2, HAMP, RYR2, PCBP2, KISS1, SRF, EPAS1, ELANE, MAP3K5, BIN1, BCL2, CFL1, BPIFA1, ADRB1, GAST, SYP, FLNA, CDR2, RUNX1, HPSE, EGR2, CHRM1, ESR2, SIRT2, HCN2, BMI1, BCHE, TEC, SORT1, IKBKG, AGRP, MCM7, ELOC, PPP1R3A, SCT, FURIN, MYOG, ADH1C, EEA1, IL26, TPM2, PTK2, FGFR2, COL17A1, SERPINC1, INPP5D, ETV6, RASSF5, MEF2A, TRRAP, FANCA, XRCC3, STX4, SYT1, ADCYAP1, KAT2B, FBXW7, CYP2D6, MAPK8, DOK2, APPL1, ALDH2, MLPH, ERBB2, GNRH2, HGF, GOLGA2, LRP5, MPO, GABARAP, CFC1B, ILF3, NOS1, IRS1, NGF, RHAG, CYP1A2, SMN1, CTBP1, MLC1, RAB5A, EXOC7, SMAD2, CD74, PTHLH, ACP5, BMP2, KLK6, NDC80, SELL, PACSIN2, NPHS1, UCN, OPN4, USF1, PAX2, SKP1, APC, FABP5, FZD3, ENPP2, DMBT1, SOX9, SOCS1, HSPE1, NCAM1, AKAP13, PPP2CA, H3C14, TBX21, CBX1, LEF1, TNKS, JAK3, MSH2, TCN1, MOG, UBE2N, TNK2, BACE1, CKMT2, ARSA, PML, GRIP1, DCX, DROSHA, SFTPD

Column: pcbi.1007652.s003.xlsx-Communities2017_HUGO_extended-PKD2L1
Caption: Table containing computed PageRanks of Wikipedia protein pages within the reduced network, definitions of hidden protein connection communities.(XLSX)  Click here for additional data file
Genes (287): HSPB8, COPS5, NCKAP1, CTTN, SRSF6, CDKN2D, KLC3, EXO1, DCLRE1C, VAMP2, HES1, SOX10, IL1RN, ADH5, RBBP7, NCOA3, FTL, MARCKS, HLA-E, SP4, PAM, PRKCQ, ITGB2, TERF1, PRKCG, BRD7, JAG1, NPY1R, CNR1, AVPR1A, MMP9, GLDC, DSG2, PER3, ABCB1, RGS6, MAX, XPA, CBL, CBX3, EXOC3, PMP22, OGT, MYL2, CYP1A1, PPP1R12B, STIP1, SLC40A1, ELOB, TJP1, NTF3, FKTN, FXR1, ANXA2, HCN4, CTSG, C5AR2, RUNX3, SNAI2, AKT3, NEB, SRRM1, SDC1, IL15, MUC1, IRF2, SIN3A, MLH1, CENPA, TNKS2, NOD2, C3, RAB7A, SLC51A, SNRPN, TRAF5, ITGB5, ERBB4, LPAR1, POLR2E, EIF2S1, SMAD3, SFTPA1, CKM, FABP7, SATB1, RAB9A, QRFPR, GSR, KDELR1, ERGIC2, KCNA1, SH3GL2, EXOSC4, CD36, SLC4A8, EIF4EBP1, HNRNPD, TRPC4, JUNB, SPTA1, CCL2, SEMA4D, ACTB, NEU4, OFD1, KCNJ2, PTCH1, MEF2D, CTSL, GP1BA, ARF3, PDGFC, XRCC1, RAD51C, NFE2L1, APOE, TH, ITGB4, GJB1, ERGIC3, EZR, PLCB2, TECTA, CLDN1, HFE, KLK5, HESX1, MAP2K1, DNMT3B, ADM, ARSB, PCSK2, RELB, CTSB, MC2R, SUMO2, MCM2, NRXN1, AGXT, ZNF148, ADRB2, NOX1, DLG2, RRAD, RHCG, CRHR1, ABCB5, SNCB, KRT6A, RBX1, HJV, POU2F1, NR1H4, PALM, FER, CUL5, PLK1, CHRM3, HBG2, SET, SPI1, PI3, WNT4, SFRP1, IRAK1, CDK7, LHCGR, NR5A1, SYNGAP1, KPNB1, TRPM1, ANGPTL4, RUVBL1, UBA3, PPP2R1A, CAVIN1, SOST, UTP6, ECT2, DCN, EZH2, NGFR, CHAF1B, MYO5A, MSRB2, GNL3, DDX17, MNAT1, NCSTN, SIRT3, CYP20A1, FGFR1, RALB, NES, NPPC, GPNMB, DRD2, PLD1, PCBP1, GCG, TWIST2, LGALS8, AMELX, YWHAH, FREM2, SH2B2, KLF5, GATA4, HGS, STAT5A, CARF, VIPR2, P2RX7, SIM2, WNT1, GRP, FZD6, ACE, S100B, MTRR, AKAP9, BMP1, RPS6KB1, PTPRZ1, IL3, TAF11, CSF2RA, NEDD4, TNFSF10, GNAO1, ACVR2B, SLC39A7, SCN1A, GRPR, ACP1, GPR84, FANCD2, RGS12, APOBEC3G, F12, JUN, HOMER1, CENPE, GTF2F1, HSP90AA1, SSRP1, ACTL6A, DMPK, PDPN, SLC1A1, BMP15, SLC27A2, PON1, EIF4A1, GMNN, RASGRF1, SELE, SERPINF1, CPT1A, MAP1LC3A, UBE2D1, ETS1, CCN1, SNTA1, DMC1, CHMP3, RBL2, PTH1R, PFN2, DDB1, LGALS1, FHL2, NTSR1, ALOX12, CUBN, NEUROD1, IGFBP2, PIKFYVE, LBP, PRKCI, ADAM15, AURKB, TYROBP, TBX5, STXBP3, FOXP1

Column: pcbi.1007652.s003.xlsx-Communities2017_HUGO_extended-HAX1
Caption: Table containing computed PageRanks of Wikipedia protein pages within the reduced network, definitions of hidden protein connection communities.(XLSX)  Click here for additional data file
Genes (286): FBXO5, MSX1, BMP8B, SCTR, MOXD1, SIRPA, BRAF, GH1, KIF3A, SP2, PLD2, HNRNPC, FLI1, DDIT3, BTN1A1, PTBP2, TRIM28, UTS2R, ZNF165, GHR, CYFIP2, FZD7, ZFYVE16, MAFF, RBL1, SRSF9, RP9, NOTCH3, S100A9, CEP135, EDNRA, PTPRJ, PPP1R14B, EIF3A, EIF2B5, FGFR3, PER2, LRRC7, ATG16L1, POT1, KDELR2, PLXNB1, CCL3, MCM3, CAV2, FUBP1, FCER1A, FBLN2, TRPM2, DST, IL5RA, IL25, COPA, GC, SDC2, DSC1, ARAF, POLR2B, DBH, COASY, BCL3, TGFB1I1, ENO1, CTNNB1, IGFBP5, CAPN3, SGCB, CHRM4, POLL, CPE, CSRP3, GOPC, BAG3, APBB1, PLCB3, DUX4, SERPINH1, DCTN1, EHMT2, CAPN1, SPEN, MDK, XRCC2, PLCG2, RALA, DLL1, PPP2CB, LYPD1, PKN1, CLDN5, TFAM, MSR1, ARID1A, CDC73, CYFIP1, SMAD4, KCNE1, PTX3, SYK, SPRED2, CDK5, CRMP1, MMP2, MIEF1, PRC1, ADH4, DLX5, TRPC5, EXOSC1, IMMT, SNRNP70, GAB2, GATA2, CRELD1, BTG4, RGS14, RAD52, OCA2, ATP1A1, ERBIN, CTBP2, DDX20, CBX5, ANK1, UBE2I, HCFC1, CASP2, SEC24C, NFX1, CHL1, CTCFL, ARFGEF2, ITGB1, PALLD, ALX1, S1PR3, RAB27A, SPOP, RAB3A, CNTF, NPY2R, ANGPTL3, FRAS1, PEX1, RAPSN, NEU1, AKAP12, SOCS2, KIFAP3, ITGB7, NOX4, DVL2, RNPS1, PDCD10, PRLHR, MC4R, GRK3, CNR2, GAB1, PBRM1, CYP1B1, ACHE, BAZ1B, AMN, ERCC5, CDC20, RAP1A, SH2B1, SUFU, SCN2A, DNM2, CKB, CAND1, MT2A, CUL4B, NHERF1, ADAMTS1, SNAPIN, PTK6, CYP2A6, APOB, CUL2, TSHR, TNNT1, FLT4, RHBG, HNF1A, NOP2, TBX2, CTSS, EXOC5, SPTAN1, LALBA, F8, HBD, BIRC5, KPNA1, ADAMTS4, SLC27A5, PRKAG2, MSRB1, FBLN5, RBM8A, C6, GNAZ, VIPR1, UBE2D2, EDN3, SIRT5, CDH15, SUMO3, FOXO3, NMBR, PGM1, CHD3, TRAF3, HCN1, NPS, SNCG, SLC51B, RRP9, IL11, VPS28, COPS2, ITGB6, NME1, STAT5B, USF2, MSH6, ACE2, SLC17A5, CCR5, FABP6, KRT4, STX6, PARN, HIF3A, DLL3, ZP4, DYNLT3, ATG101, SH3GL3, PLCB1, LETM1, IRAK2, FTH1, BRS3, NBN, AKR1C3, BLMH, HSPB2, CCNH, CACNA1A, CAMK2B, SULF1, FANCG, PSMC5, COL3A1, EPS15, STARD13, CDKN3, CEP170, DACH1, PPP1CA, GABARAPL2, CBFB, IRF7, TAP1, TAF1, EIF4E2, KDSR, CEBPB, NPR1, SOX4, CCNB2, UCP1, APOBEC1, CHI3L1, HLA-DRB1, COLQ, MTMR2, NR1I2, GCSH, TCERG1, KCNJ11, ACP2

Column: pcbi.1007652.s003.xlsx-Communities2017_HUGO_extended-Unnamed_6
Caption: Table containing computed PageRanks of Wikipedia protein pages within the reduced network, definitions of hidden protein connection communities.(XLSX)  Click here for additional data file
Genes (245): SMARCC1, ZNF350, IL32, PCSK9, EXOSC5, BAX, IGF2BP3, GATA3, NCF4, RAB1A, NHERF2, STARD10, PPP1R3C, KLF11, SIRT4, GFI1, BRIP1, EP300, MCM4, SCN3A, PIP, EIF2B2, SIGMAR1, UBA5, PSMD4, PTPRN, AGO2, OSMR, POU3F2, HSP90B1, CACNB4, ERCC4, TAF9, CYBA, HBG1, SPTBN1, NFASC, CALM2, PTPN7, SYNM, GRIA3, POLD2, CYGB, PREX1, PTH2R, MMP14, CREB1, NLGN1, BLOC1S6, PLK4, BMP4, TRAF6, ITK, MAP2K2, UBE2D3, STXBP5, TINF2, GLRB, BMP5, PFN1, EWSR1, CTTNBP2NL, GPX4, VPS36, RAD54L, MED1, TRPM5, RAMP1, VAMP3, PDZK1, TFG, CDON, CD47, ADH1A, EXOC8, XPC, APLNR, CCL4, CIITA, BCLAF1, UCHL3, RAC1, BCL11B, AKAP1, KIT, MYF5, IGFBP4, GSTP1, TECTB, CDA, ANK3, TFEB, SEC63, CCKBR, FLNC, DCP2, SALL4, SUPT16H, KIF1B, CABP1, VEGFB, RUNX1T1, POLE3, PDE6G, PLXNA1, NRIP1, UPF2, KITLG, PPP1R8, ALAS2, HSPB6, SSTR2, CISH, FIG4, GP1BB, CD82, FABP3, NPTXR, JPH2, GCK, KPNA3, NRF1, TCAP, LDLRAP1, SRSF4, AHSG, C2, TNC, CYSLTR1, SLC22A6, PIGA, PIK3R3, NFE2L3, CIT, CBLB, RUFY1, RFC1, SNURF, GPSM2, ATP2B4, TOP1, IRF1, BUB1, NRG1, CLDN3, NPR2, SUV39H1, POLR2G, MBD3, SPINK5, TNFRSF8, PEX19, STK24, SMAD6, LPAR2, SLC1A4, CD4, MSN, HNRNPL, SHH, PPL, HLA-DRA, KCNE2, GPR119, APOC2, EIF4EBP3, CXCR2, HIF1AN, MFF, GRIA4, S100A10, MEF2B, CRBN, PVR, DLG5, HOMER3, PLK3, OGG1, KRT3, PSEN1, GRID1, HSPA5, KDELR3, PSME3, TBP, SH3GLB1, FZD4, FOXO4, EPGN, ESRRG, PLCE1, SMUG1, ETS2, PLAT, PPP2R5A, SOX3, NR1I3, SDC4, FOSL2, HEY1, MAP4, PAX8, CDK4, KLRB1, EIF3I, ALK, TYK2, ACAN, BRAF, IHH, FBXO32, SNTB2, ADAM9, CDS1, U2AF1, BMAL2, SP7, CGN, CSF2, ACVR1B, MMAB, GJD2, TGFB3, COPS3, LOX, PCBD1, SH3KBP1, CLIC1, RAPGEF4, MYCBP2, LBR, GH2, SLC26A4, NPY5R, UXT, RHD, GHSR, AVPR1B, ARF5, UTP14A, MAGI2, IFT81, DRD1, HSD11B2, HAMP

Column: pcbi.1007652.s003.xlsx-Communities2017_HUGO_extended-Unnamed_7
Caption: Table containing computed PageRanks of Wikipedia protein pages within the reduced network, definitions of hidden protein connection communities.(XLSX)  Click here for additional data file
Genes (218): HAND2, VPS25, SEC62, KCNQ2, KLK7, CRIP2, TOP3A, PIGT, RDX, CAMK4, PSMC2, PDPK1, MPL, POLR2H, VPS35, DNM1, IKBKB, NCOA3, MC3R, MCM5, JAG2, RGS2, CCKAR, EVPL, FOXP3, HTR2C, CLEC1B, HLA-A, FXR2, MMP11, UPF3A, DLX6, C1QL1, FANCF, UBE2V2, PLXNB2, ETV4, NPY4R, FGF7, ARL4A, MN1, ZFP36L1, GLI1, HOMER2, DLG4, BNIP2, ADH7, NPHP1, SLC5A5, MOB4, SMARCE1, JAK2, ABCC2, JUND, NPTX2, E2F1, MMP10, RUNDC3A, SAP130, SMAD5, IL6R, CXCL1, SOCS7, NACA, AQP2, ALAS1, RAP1GAP, DVL3, FOXM1, WWP1, ENAM, DNAJB6, KCNJ6, SETD2, MMAA, NDRG2, GRB10, DYNC1H1, NEDD8, JUN, PPARGC1A, HDAC7, CD40, ADIPOQ, SCN5A, NR3C2, RMND5B, POLR2A, GNA13, PABPC1, APEX1, MOCOS, LRP6, NEBL, ATP2A1, IFNA2, IL6ST, VWF, SYNJ2BP, RSPO1, NOX5, VAC14, POLE2, ALG13, DAZAP1, TRPV2, U2AF1, POLD3, S100A6, VEGFA, PPP2R5C, MID1, FOSB, FOS, PPP1R14C, JUP, PMEL, FADD, SGCA, ADAM19, CYSLTR2, STX16, SOX5, RAPGEF1, CDKN1A, CRYAA, ITPKB, BCAR3, FGD1, PTPRS, UTP18, NPR3, APOC1, STX5, TGS1, CACNB1, GRM3, PER1, RIMS1, ACOX1, BRINP1, MYF6, CDK6, CHEK1, BCAN, APOBEC3F, ARHGAP26, RAMP2, ACD, BCL2L12, CRAT, TOLLIP, GLB1, ARHGDIB, COPS4, GDF6, PTGES3, LPAR3, MAP2K2, PRMT5, NCOA4, SFPQ, KPNA4, AKAP8, CDH4, CROCC, CXCR1, KLF9, UPF3B, MAP3K7, RGS9, TGFB1, ERN1, NEFM, SPON1, CLTC, PAX5, POP1, FRS2, HEY2, HBE1, STARD7, SKP2, MMP3, CBY1, EIF4B, GTF2H4, MYOM2, MAGI1, DNAJC5, DLX1, PEBP1, CHD4, OSR1, PIAS3, HNRNPAB, PTTG1IP, KRT14, MASP1, AP2B1, POU4F1, CEP97, TCIRG1, JAK1, EXOSC6, TOPBP1, HSPA9, EIF2AK3, GEMIN7, HPS4, BUB1B, SP1, NTF4, UCHL1, ADD2, CDC42, PIK3R5, JAM3

Column: pcbi.1007652.s003.xlsx-Communities2017_HUGO_extended-Unnamed_8
Caption: Table containing computed PageRanks of Wikipedia protein pages within the reduced network, definitions of hidden protein connection communities.(XLSX)  Click here for additional data file
Genes (190): SEC23B, STARD4, ARL6IP4, ENPP1, TBX22, HLA-C, S100A11, SKAP1, LMO2, CAMK2G, VAPA, TYMS, GABPA, EHD1, COPS8, EGFR, NR2F6, PRKCB, FYN, COL7A1, CAND1, RAC1, TNRC6B, ACTA1, CDC7, SPTBN2, LEP, FOXO1, ASF1A, ADH6, SPRED1, IRF4, CLCF1, EP300, MYLIP, MMP17, CCR1, MME, SMAD7, PINX1, SCNN1B, GTF2F2, PSMC1, PLXNB3, PTEN, AMBP, RAMP3, SMURF2, KRT13, KLF2, BLK, LGI1, GNAI3, ARF4, SRSF11, CACNG2, PSIP1, CDKN1B, SGCG, SFRP4, SOX13, RETN, STRAP, ADRA1B, NRAS, TAC3, SQSTM1, PEG3, UTP15, ADA, MAGOH, PEX14, SH3BP1, RBX1, PIAS1, PTF1A, LMTK2, POU4F2, MAP1A, POLH, YWHAZ, PRDM2, HPS3, NCAN, ADAM22, TIMP2, CLCN3, ATF3, PMS2, CCT5, MMACHC, CELA3B, KCNJ4, TXNIP, MTA2, FAM20A, TCF3, XRCC6, TNFRSF11A, RGS17, HNRNPR, HIKESHI, EXOSC2, GEMIN6, ZYX, UNC5A, NPSR1, TRIM24, RPTOR, IL4, IGF1R, FGF10, JUN, FAS, GRIA2, MUS81, MYCN, HSPB1, TRIM32, LRRK2, FOS, CHUK, RGS16, ARHGEF4, CLDN7, UNC13D, TTR, IL12RB2, APOA1, INPP4B, WNT7A, POLR2F, CTDP1, IGFBP7, STRN3, ARTN, SLC34A3, HDAC2, NOX3, MYCL, NCOA6, APLP2, MAD2L1, DERL1, RAB14, TAF15, TGFB2, MASP2, KLK14, LRSAM1, ADPGK, BCL2L14, FANCE, FLNB, EIF4E, RANBP2, BID, AQP3, TRPV4, ADRB3, PTPRR, ERCC8, GTF2H4, CUL4A, EIF2S2, PLA2G4A, USP33, MED4, PTPA, CCNG1, SLCO1B3, FETUB, CLEC2D, ERBIN, PCSK5, TIAM1, CCND1, QKI, LIN7B, UBE2A, SMARCC2, STUB1, CHD2, FGF8, KCNQ3, DAAM1, BCAR1, AP1S1, FOXG1, STX2

Column: pcbi.1007652.s003.xlsx-Communities2017_HUGO_extended-Unnamed_9
Caption: Table containing computed PageRanks of Wikipedia protein pages within the reduced network, definitions of hidden protein connection communities.(XLSX)  Click here for additional data file
Genes (167): APOC3, NEDD9, IL27RA, PRKAB2, GTF2H2, RHOA, SH2D3A, UPF2, SCNN1A, COPS7A, PRKDC, CRYAB, PTPRD, TRRAP, LAMA2, GAK, PIAS2, ABCD3, ADRA1D, NKX2-1, MAPK14, ARL3, CAND1, SPRY4, EPOR, PIK3R1, PARP4, PCTP, ATOH1, CDC5L, GPAT3, VCAM1, HNRNPA0, SFTPA2, BCL11A, F11R, EIF2B1, TIMP1, CSNK1A1, SMAD9, AMFR, STRN, FANCL, SH3GLB2, IL23R, UBE2V1, NOS2, RET, RSPO3, F7, NFKB2, ANAPC7, TPM1, HDAC3, TTN, MAP1B, IL9R, PSEN2, FBLIM1, CAMK1, MAP3K11, IRF9, ATG12, VDR, AIMP1, IFRD1, KHDRBS3, PRL, KCNJ5, RPH3A, GNAI1, SNX9, SPRED3, POLR2L, SP1, ATP6V1B2, MMP7, NHERF2, KERA, TAPBP, EIF3B, UBE2I, GRK2, ADAM28, GNA12, SMAD7, TGFBR3, CDKN2A, ERBB2, IL1R2, TERT, LRP5, SOX6, CORT, CCT6A, IL17RB, SCG5, PDE4D, SCT, CREBBP, SMN2, CLCN7, USP8, CALCRL, TCF12, PSMC4, FRK, CLSPN, XBP1, PPP1R15A, RAB11FIP1, HPS5, TRDN, COTL1, RBFOX1, TAF11, AQP1, PCSK7, PPP1CC, RCC1, MMADHC, CLDN6, SNTB1, MED23, KRT12, APOBEC3B, SPTBN4, CFB, PAX4, BACH1, GRIK2, BAZ1B, PTBP1, GABPA, ORM1, FASLG, YKT6, GPC2, KLF8, TRPM8, S100P, ETV1, PADI3, AKAP3, CDH2, CCR5, RXRA, CELA2A, BIRC3, MLH3, BUB3, SLC12A5, MGMT, SEMA4C, PNPLA3, SS18, BBC3, PPP2R1B, KCNMA1, GHRL, HDAC1, NCOA6, MMP26, TNFRSF4, NXT1, FOXH1, DAB2

Column: pcbi.1007652.s003.xlsx-Communities2017_HUGO_extended-Unnamed_10
Caption: Table containing computed PageRanks of Wikipedia protein pages within the reduced network, definitions of hidden protein connection communities.(XLSX)  Click here for additional data file
Genes (144): NEDD4L, ERP29, HTR4, HLA-DRB5, APLP1, RASA1, CEBPB, ACKR5, MYH9, PAX7, RPGRIP1, TGFB1, CD55, PRKG1, OXTR, IL21R, GTF2B, TLR3, F9, RASD1, HDAC2, APOBEC3D, FANCB, BMAL1, RAD21, FOS, GHR, TNPO1, CCNA1, ELL, ACTN1, IL6, PKN3, ANKRD17, EIF2S3, STX12, AR, MAP3K5, GRB2, OSM, GTF2H1, CLCNKB, KCNA5, IRS4, POLB, TBR1, XRCC5, PTK7, ATP6V0A4, GHRL, BRCA1, GEMIN8, MAPK7, ASF1B, EIF3C, ARID1B, GSK3B, LYNX1, GRIA4, ORC6, NCEH1, WDR5, ZBTB16, FOXK2, FGF18, KDR, SNX2, GDF1, GCG, CDH5, COPS7B, PEX12, NEUROD2, AKAP11, ELK4, PAK1, CCR3, IGSF1, EEF2K, PMAIP1, CIZ1, NOD1, S100A13, CDK1, CLIP1, MAP3K3, TIMP3, CSRP3, SOX18, GNAI3, SPN, PRDX1, ZW10, LIPC, SPTBN5, CSPG5, SPRY1, SH2B3, GNAQ, BLOC1S2, ENKUR, FERMT2, KCNJ12, TRPM3, CELA3A, CYP4F2, PADI1, SORBS1, SCNN1G, IRF8, PES1, ARL1, RCOR1, CLDN2, POLR2J, SRPK1, GJA8, KIRREL3, BOK, ATF1, TBC1D4, PLD1, RARA, KRT10, NRG1, BSCL2, CCN4, PSMD2, GTF2I, BMPR2, TRIM27, UBE2B, LEP, MYO5B, EFHC1, RBM39, HBQ1, RMI1, DTNA, E4F1, UPF1, PCSK6, ALG14, CTTNBP2
